Paper: PMC9306798 (part 1 of 3)
Source: Rummagene, which extracts columns of genes from supplementary tables. Genes are given as human symbols even where the study used another organism, and not in the table's order.

Column: MDS-37-1004-s008.xlsx-A-SUPPL_TABLE_5A_Proteins_detected_in_the_study_Quantitative_measures_of_iPD_and_L2PD_samples_expressed_as_Log2; MDS-37-1004-s015.xlsx-A-SUPPL_TABLE_7A_Proteins_detected_in_nthe_study_Quantitative_measures_of_iPD_and_control_samples_expressed_as_Log2; MDS-37-1004-s011.xlsx-A-SUPPL_TABLE_10A_Proteins_detected_in_the_study_Quantitative_measures_of_L2NMC_R1441G_and_L2PD_R1441G_samples_expressed_as_Log2; MDS-37-1004-s013.xlsx-A-SUPPL_TABLE_9A_Proteins_detected_in_the_study_Quantitative_measures_of_L2PD2-G2019_and_L2PD-R1441G_samples_expressed_as_Log2
Caption: DPPs in iPD compared with patients with G2019S L2PD (Supporting Information Tables S7 and **S8**)  Table S8  Click here for additional data file
Genes (2349): AARS1, AASDHPPT, ABCB7, ABCC4, ABCE1, ABCF1, ABHD10, ABHD11, ABHD14B, ABHD16A, ABI1, ABLIM1, ABLIM3, ABR, ABRACL, ACAA1, ACAA2, ACAD9, ACADM, ACADS, ACADSB, ACADVL, ACAP1, ACAP2, ACAT1, ACAT2, ACBD3, ACIN1, ACLY, ACO1, ACO2, ACOT1, ACOT13, ACOT7, ACOT9, ACOX1, ACP1, ACSL1, ACSL4, ACSL5, ACSS1, ACSS2, ACTBL2, ACTN1, ACTN4, ACTR10, ACTR1A, ACTR1B, ACTR2, ACTR3, ADA, ADA2, ADAM10, ADAR, ADCY6, ADD1, ADD3, ADH5, ADISSP, ADK, ADPGK, ADPRH, ADPRS, ADRM1, ADSL, ADSS2, AFG3L2, AGAP2, AGFG1, AGK, AGL, AGO1, AGPS, AGTRAP, AHCY, AHCYL1, AHCYL2, AHNAK, AHSA1, AIF1, AIFM1, AIMP1, AIMP2, AIP, AK1, AK2, AK3, AKAP19, AKR1A1, AKR1B1, AKR7A2, ALAD, ALDH16A1, ALDH1A1, ALDH2, ALDH4A1, ALDH6A1, ALDH9A1, ALDOA, ALDOC, ALG1, ALOX12, ALOX5, ALYREF, AMBP, AMPD2, ANGPT1, ANK1, ANKFY1, ANKRD13A, ANKRD44, ANO6, ANP32A, ANP32B, ANP32E, ANPEP, ANXA1, ANXA11, ANXA2, ANXA3, ANXA4, ANXA5, ANXA6, ANXA7, AP1B1, AP1G1, AP1M1, AP1S1, AP1S2, AP2A1, AP2A2, AP2B1, AP2M1, AP2S1, AP3B1, AP3D1, AP3M1, AP3S1, APAF1, APBB1IP, APEH, APEX1, API5, APMAP, APOA1, APOA2, APOB, APOBEC3C, APOBR, APOOL, APP, APPL1, APPL2, APRT, ARAP1, ARCN1, ARF4, ARF5, ARF6, ARFGEF1, ARFIP1, ARGLU1, ARHGAP1, ARHGAP10, ARHGAP15, ARHGAP17, ARHGAP18, ARHGAP25, ARHGAP30, ARHGAP4, ARHGAP45, ARHGAP6, ARHGAP9, ARHGDIA, ARHGDIB, ARHGEF1, ARHGEF2, ARHGEF6, ARHGEF7, ARL1, ARL6IP5, ARL8B, ARMC10, ARMC6, ARPC1A, ARPC1B, ARPC2, ARPC3, ARPC4, ARPC5, ARPC5L, ARRB1, ARSA, ASAH1, ASAP1, ASAP2, ASH2L, ASL, ASPH, ASRGL1, ATAD3A, ATE1, ATG3, ATG7, ATIC, ATL1, ATL3, ATM, ATP11B, ATP13A1, ATP1A1, ATP1B3, ATP2A2, ATP2A3, ATP2C1, ATP5F1A, ATP5F1B, ATP5F1C, ATP5F1D, ATP5IF1, ATP5ME, ATP5MF, ATP5MG, ATP5MJ, ATP5PB, ATP5PD, ATP5PF, ATP5PO, ATP6AP1, ATP6V0A1, ATP6V0A2, ATP6V0D1, ATP6V1A, ATP6V1B2, ATP6V1C1, ATP6V1D, ATP6V1E1, ATP6V1F, ATP6V1G1, ATP6V1H, ATP8A1, ATXN10, B2M, BABAM1, BAG5, BAG6, BANF1, BASP1, BAX, BCAP31, BCL2L1, BCLAF1, BCS1L, BICD2, BID, BIN1, BIN2, BLMH, BLVRA, BLVRB, BNIP2, BOLA2, BPNT1, BRK1, BROX, BSG, BST1, BTF3, BTK, BUB3, BZW1, BZW2, C1QBP, C2CD5, C3, C4A, C7orf25, CA1, CA13, CA2, CAB39, CACYBP, CAD, CALCOCO1, CALD1, CALR, CALU, CAMK1, CAMK2D, CAMK2G, CAND1, CANX, CAPG, CAPN1, CAPN2, CAPNS1, CAPRIN1, CAPZA1, CAPZA2, CAPZB, CARD19, CARHSP1, CARS1, CASP1, CASP10, CASP3, CASP4, CASP6, CASS4, CAST, CAT, CAVIN2, CBL, CBR1, CBX3, CBX5, CCAR1, CCAR2, CCDC22, CCDC47, CCDC6, CCDC93, CCL5, CCN2, CCNY, CCS, CCT2, CCT3, CCT4, CCT5, CCT6A, CCT7, CCT8, CCZ1, CD109, CD14, CD151, CD226, CD2AP, CD36, CD4, CD44, CD46, CD47, CD53, CD55, CD69, CD74, CD84, CD9, CDC16, CDC37, CDC42, CDC42BPB, CDC50A, CDC5L, CDK11B, CDK12, CDK5RAP3, CDS2, CDV3, CELF2, CEP170, CES1, CFB, CFL1, CGGBP1, CHCHD3, CHD4, CHID1, CHKB, CHMP1B, CHMP2A, CHMP4A, CHMP4B, CHMP6, CHMP7, CHORDC1, CHP1, CIRBP, CISD2, CKAP4, CKAP5, CLASP1, CLC, CLCN7, CLDN5, CLEC16A, CLEC1B, CLIC1, CLIC4, CLINT1, CLIP1, CLIP2, CLPP, CLTA, CLTB, CLTC, CLU, CMAS, CMIP, CMPK1, CMTM5, CNDP2, CNKSR3, CNN2, CNOT1, CNP, CNPY2, CNPY3, CNST, COMMD6, COMT, COPA, COPB1, COPB2, COPE, COPG1, COPG2, COPS2, COPS3, COPS4, COPS5, COPS6, COPS7A, COPS8, COPZ1, CORO1A, CORO1B, CORO1C, CORO7, COTL1, COX4I1, COX5A, COX5B, COX6B1, COX6C, COX7A2, COX7C, COXFA4, CPNE1, CPNE3, CPOX, CPPED1, CPSF6, CPSF7, CPT1A, CPT2, CPVL, CRIP1, CRK, CRKL, CRYL1, CRYZ, CRYZL1, CS, CSDE1, CSE1L, CSK, CSNK2A1, CSNK2A2, CSNK2B, CSRP1, CSTB, CSTF3, CTBP1, CTCF, CTNNBL1, CTPS1, CTPS2, CTSA, CTSB, CTSC, CTSD, CTSG, CTSS, CTSW, CTSZ, CUL1, CUL2, CUL3, CUL4B, CUTA, CYB5A, CYB5B, CYB5R1, CYB5R3, CYBB, CYC1, CYCS, CYFIP1, CYFIP2, CYRIB, CYTH2, CZIB, DAAM1, DAB2, DAD1, DAG1, DAGLB, DAP, DAPP1, DARS1, DAZAP1, DBI, DBN1, DBT, DCPH1, DCPS, DCTD, DCTN1, DCTN2, DCTN3, DCTN4, DCTN5, DCUN1D1, DCXR, DDAH2, DDB1, DDI2, DDOST, DDRGK1, DDT, DDX1, DDX17, DDX18, DDX19B, DDX23, DDX39A, DDX39B, DDX3X, DDX5, DDX6, DECR1, DEF6, DEK, DENND1A, DENND3, DENND4B, DENR, DERA, DGKA, DHRS4, DHRS7, DHX15, DHX29, DHX36, DHX9, DIABLO, DIAPH1, DKC1, DLAT, DLD, DLG1, DLGAP4, DLST, DMTN, DNAJA1, DNAJA2, DNAJB1, DNAJB11, DNAJB2, DNAJC10, DNAJC11, DNAJC13, DNAJC3, DNAJC5, DNAJC7, DNAJC8, DNAJC9, DNM1, DNM1L, DNM3, DNPEP, DOCK10, DOCK11, DOCK2, DOCK5, DOCK8, DOK1, DOK2, DOK3, DOLPP1, DPF2, DPM1, DPP3, DPP7, DPY30, DPYD, DPYSL2, DRG1, DSTN, DTD1, DTYMK, DUSP23, DUSP3, DUT, DYNC1H1, DYNC1I2, DYNC1LI1, DYNLL1, DYNLRB1, ECE1, ECH1, ECHDC1, ECHS1, ECI1, ECPAS, EDF1, EEA1, EEF1B2, EEF1D, EEF1E1, EEF1G, EEF2, EFHD2, EFTUD2, EGF, EHBP1L1, EHD1, EHD3, EHD4, EIF1, EIF1AX, EIF2A, EIF2AK2, EIF2B1, EIF2S1, EIF2S2, EIF2S3, EIF3A, EIF3B, EIF3C, EIF3E, EIF3F, EIF3G, EIF3H, EIF3I, EIF3J, EIF3K, EIF3L, EIF3M, EIF4A1, EIF4A2, EIF4A3, EIF4B, EIF4E, EIF4G1, EIF4G2, EIF4H, EIF5, EIF5A, EIF5B, EIF6, ELANE, ELAVL1, ELMO1, ELMO2, ELOB, ELOVL7, ELP4, EMC2, EMD, EMILIN1, EML2, EML3, EML4, ENDOD1, ENO1, ENO2, ENOPH1, ENPP4, ENSA, EPB41, EPDR1, EPHX2, EPRS1, EPS15, EPS15L1, ERAP1, ERBIN, ERGIC1, ERH, ERLIN1, ERLIN2, ERO1A, ERP29, ERP44, ESAM, ESD, ESYT1, ESYT2, ETF1, ETFA, ETFB, ETFDH, ETHE1, EVL, EWSR1, EXOC2, EXOC3, EXOC3L4, EXOC4, EXOC5, EXOC8, EZR, F11R, F13A1, F2, F5, FABP5, FADD, FAF1, FAH, FAHD1, FAM114A2, FAM120A, FAM162A, FAM177A1, FARSA, FARSB, FASN, FBL, FBP1, FCER1G, FCGR3A, FCN1, FDPS, FEN1, FERMT3, FES, FGA, FGB, FGD3, FGG, FGR, FH, FHIP2A, FHL1, FHOD1, FIBP, FIS1, FKBP15, FKBP1A, FKBP2, FKBP3, FKBP4, FKBP5, FKBP8, FLII, FLNA, FLOT1, FLOT2, FMNL1, FMR1, FN1, FN3K, FN3KRP, FNBP1, FRMD4B, FRYL, FSTL1, FTH1, FTL, FUBP1, FUS, FUT8, FXR1, FYB1, FYN, G3BP1, G6PD, GAA, GAK, GALK1, GALK2, GALM, GALT, GANAB, GAPDH, GART, GAS2L1, GATD3, GATM, GBE1, GBF1, GBP1, GC, GCA, GCDH, GCLM, GCN1, GDI1, GDI2, GET3, GFM1, GFPT1, GFUS, GGACT, GGCT, GGH, GID8, GIMAP1, GIMAP4, GIMAP7, GIPC3, GIT1, GIT2, GK, GLB1, GLG1, GLIPR2, GLO1, GLOD4, GLRX, GLRX3, GLRX5, GLS, GLTP, GLUD1, GLYR1, GMDS, GMFG, GMIP, GMPPA, GMPPB, GMPR, GMPR2, GMPS, GNA13, GNAI2, GNAI3, GNAQ, GNAS, GNAZ, GNB1, GNB2, GNB4, GNB5, GNG11, GNG2, GNL1, GNPAT, GNPDA1, GNS, GOLGA2, GOLPH3, GORASP2, GOT1, GOT2, GP1BA, GP1BB, GP5, GP6, GP9, GPD1L, GPD2, GPI, GPS1, GPSM3, GPX1, GPX4, GRAP2, GRB2, GRHPR, GRIPAP1, GRK2, GRK6, GRPEL1, GSDMD, GSPT1, GSR, GSS, GSTK1, GSTM1, GSTM2, GSTM3, GSTO1, GSTP1, GTF2I, GTPBP1, GTPBP2, GUCY1A1, GUCY1B1, GUSB, GYG1, GZMA, GZMH, H1-0, H1-10, H1-2, H1-3, H1-4, H1-5, H2AX, H2AZ2, H3-3A, H4C1, HACD3, HACL2, HADH, HADHA, HADHB, HAGH, HARS1, HBA1, HBB, HBD, HBG2, HCFC1, HCK, HCLS1, HDAC1, HDAC6, HDGF, HDHD2, HDLBP, HEBP1, HEBP2, HECTD3, HERC4, HEXA, HEXB, HGS, HIBADH, HIBCH, HIF1AN, HIGD1A, HINT1, HINT2, HK1, HK3, HLA-A, HLA-B, HLA-C, HLA-DPA1, HLA-DRA, HLA-E, HLA-F, HMGA1, HMGB1, HMGB2, HMGCL, HMGN4, HMOX2, HNRNPA0, HNRNPA1, HNRNPA2B1, HNRNPA3, HNRNPAB, HNRNPC, HNRNPD, HNRNPDL, HNRNPF, HNRNPH1, HNRNPH2, HNRNPH3, HNRNPK, HNRNPL, HNRNPM, HNRNPR, HNRNPU, HNRNPUL1, HNRNPUL2, HOOK3, HP, HP1BP3, HPCAL1, HPRT1, HPSE, HPX, HRG, HS1BP3, HSD17B10, HSD17B11, HSD17B12, HSD17B4, HSDL1, HSDL2, HSP90AA1, HSP90AB1, HSP90B1, HSPA1A, HSPA4, HSPA5, HSPA8, HSPA9, HSPB1, HSPD1, HSPE1, HSPH1, HTATSF1, HTT, HUWE1, HYOU1, HYPK, IAH1, IARS1, IARS2, ICAM2, ICAM3, IDE, IDH1, IDH2, IDH3A, IFI16, IFI30, IFI35, IFIT5, IFT140, IFT27, IGF2R, IGL, IGLL5, IKZF1, IL16, ILF2, ILF3, ILK, ILKAP, IMMT, IMPA1, IMPDH2, INF2, INPP1, INPP4B, INPP5B, INPP5D, INPP5K, INPPL1, IPO5, IPO7, IPO9, IQGAP1, IQGAP2, IRAG1, IRAK4, ISOC1, IST1, ITCH, ITGA2, ITGA2B, ITGA6, ITGAL, ITGAM, ITGAV, ITGB1, ITGB2, ITGB3, ITGB5, ITIH4, ITPA, ITPR1, ITPR2, IVD, JAK3, JAM3, JPT1, KALRN, KARS1, KCNAB2, KCTD12, KGD4, KHDRBS1, KHSRP, KIAA0513, KIF13B, KIF2A, KIF5B, KLC1, KPNA1, KPNA3, KPNA4, KPNA6, KPNB1, KRAS, KTN1, KYAT3, LACTB, LACTB2, LAMP1, LAMP2, LAMTOR1, LAMTOR2, LAMTOR5, LANCL1, LAP3, LARP1, LARS1, LASP1, LBR, LCMT1, LCP1, LCP2, LDAH, LDHA, LDHB, LDLRAP1, LETM1, LGALS1, LGALS3, LGALS8, LGALSL, LIMA1, LIMS1, LIPA, LMAN1, LMAN2, LMNA, LMNB1, LMNB2, LNPEP, LONP1, LPCAT1, LPCAT3, LPGAT1, LPP, LPXN, LRBA, LRCH4, LRPPRC, LRRC47, LRRC59, LRRFIP1, LRRFIP2, LSM2, LSM3, LSM6, LSM8, LSP1, LTA4H, LTBP1, LUC7L2, LY6G6F, LYN, LYPLA1, LYPLA2, LYPLAL1, LYST, LYZ, LZIC, M6PR, MACF1, MACROH2A1, MADD, MAGED2, MAGT1, MAN1A1, MAN2A1, MAN2B1, MANF, MAOB, MAP1S, MAP2K1, MAP2K2, MAP2K3, MAP2K4, MAP3K5, MAP4, MAPK1, MAPK14, MAPK3, MAPKAPK2, MAPKAPK3, MAPRE1, MAPRE2, MAT2A, MATR3, MAVS, MBNL1, MCCC2, MCM3, MCTS1, MCU, MDC1, MDH1, MDH2, MDP1, ME1, ME2, MECP2, MESD, METAP1, METAP2, MFF, MFN2, MGLL, MGST3, MICAL1, MICU1, MIF, MLEC, MMRN1, MMS19, MNDA, MOB1A, MOB4, MOGS, MOSPD2, MPI, MPO, MPP1, MPRIP, MPST, MPV17, MRE11, MRI1, MRPL12, MRPL47, MSN, MSRA, MT-CO2, MTAP, MTDH, MTHFD1, MTM1, MTMR12, MTOR, MTPN, MTSS1, MTURN, MVP, MYCBP, MYDGF, MYH14, MYH7B, MYH9, MYL12A, MYL6, MYL9, MYLK, MYO18A, MYO1C, MYO1F, MYO1G, MYO5A, MYO9B, MYOF, NAA15, NAAA, NACA, NAE1, NAGK, NAMPT, NANS, NAP1L4, NAPA, NAPG, NAPRT, NARS1, NASP, NAXE, NBAS, NBEAL2, NCBP1, NCF1, NCF2, NCF4, NCK1, NCK2, NCKAP1, NCKAP1L, NCKIPSD, NCLN, NCSTN, NDRG1, NDUFA10, NDUFA11, NDUFA12, NDUFA13, NDUFA5, NDUFA7, NDUFA8, NDUFA9, NDUFAB1, NDUFB1, NDUFB10, NDUFB4, NDUFB9, NDUFS1, NDUFS2, NDUFS3, NDUFS5, NDUFS7, NDUFS8, NDUFV1, NDUFV2, NEDD8, NEK7, NEK9, NELFCD, NENF, NES, NEXN, NFKB1, NGLY1, NHERF1, NHLRC2, NHP2, NIBAN1, NID1, NID2, NIPSNAP1, NIPSNAP2, NIPSNAP3A, NIT2, NLRX1, NME2, NMT1, NNT, NOLC1, NOMO2, NONO, NOP56, NOP58, NPC2, NPEPPS, NPLOC4, NPM1, NRBP1, NRDC, NRGN, NSF, NSFL1C, NSUN2, NT5C, NT5C2, NT5C3A, NUBP2, NUCB1, NUCB2, NUCKS1, NUCLEOLIN, NUDC, NUDCD2, NUDT16, NUDT2, NUDT21, NUDT3, NUDT5, NUMA1, NUMB, NUP160, NUP205, NUP210, NUP50, NUP62, NUP93, NUP98, NUTF2, OAS2, OBSCN, OCIAD1, OGA, OGDH, OLA1, OPA1, OPTN, ORM1, OSBP, OSBPL8, OSBPL9, OSTF1, OTUB1, OTULIN, OXCT1, OXSR1, P3H1, P4HB, PA2G4, PABPC1, PACS1, PACSIN2, PADI4, PAFAH1B1, PAFAH1B2, PAFAH1B3, PAICS, PAIP1, PAK2, PANK4, PAPSS1, PARK7, PARP1, PARP14, PARVB, PARVG, PAXX, PBDC1, PBRM1, PCBP1, PCBP2, PCCB, PCK2, PCMT1, PCNA, PCSK6, PCYOX1, PCYOX1L, PDAP1, PDCD10, PDCD4, PDCD5, PDCD6, PDCD6IP, PDE12, PDE3A, PDE5A, PDGFB, PDHA1, PDHB, PDHX, PDIA3, PDIA4, PDIA5, PDIA6, PDK1, PDK3, PDLIM1, PDLIM5, PDLIM7, PDPK1, PDPR, PDS5B, PDXK, PEA15, PEBP1, PECAM1, PEF1, PEPD, PEX11B, PF4, PF4V1, PFAS, PFDN1, PFDN4, PFDN5, PFDN6, PFKL, PFKM, PFKP, PFN1, PGAM1, PGAM5, PGD, PGK1, PGLS, PGM1, PGM2, PGM2L1, PGP, PGRMC1, PGRMC2, PHB1, PHB2, PHGDH, PHKB, PHPT1, PI4KA, PICALM, PIK3CB, PIK3CG, PIK3R1, PIK3R4, PIN1, PIP4K2A, PIP4P2, PITHD1, PITPNA, PITPNB, PKHD1L1, PKM, PKN1, PLA2G4A, PLAA, PLBD1, PLCB2, PLCB3, PLCG2, PLEK, PLEKHF2, PLEKHO2, PLG, PLIN3, PLS3, PLXDC2, PLXNB2, PML, PMPCA, PMPCB, PMVK, PNKD, PNN, PNP, PNPLA6, POLR2A, PPA1, PPA2, PPBP, PPCS, PPIA, PPIB, PPID, PPIF, PPIG, PPIH, PPIL3, PPM1A, PPM1B, PPM1F, PPME1, PPP1CA, PPP1CB, PPP1CC, PPP1R12A, PPP1R14A, PPP1R18, PPP1R21, PPP1R7, PPP1R9B, PPP2CA, PPP2R1A, PPP2R2A, PPP3CA, PPP3R1, PPP5C, PPP6C, PPP6R1, PPP6R3, PPT1, PRAF2, PRAM1, PRCP, PRDX1, PRDX2, PRDX3, PRDX4, PRDX5, PRDX6, PREB, PREP, PRF1, PRKAB1, PRKACA, PRKACB, PRKAG1, PRKAR1A, PRKAR2A, PRKAR2B, PRKCA, PRKCB, PRKCD, PRKCH, PRKCQ, PRKCSH, PRKD2, PRKDC, PRKG1, PRMT1, PRMT5, PRNP, PROS1, PROSER2, PRPF19, PRPF6, PRPF8, PRPS1, PRPS2, PRPSAP1, PRPSAP2, PRRC1, PRTN3, PRUNE1, PRXL2B, PSAP, PSIP1, PSMA1, PSMA2, PSMA3, PSMA4, PSMA5, PSMA6, PSMA7, PSMB1, PSMB10, PSMB2, PSMB3, PSMB4, PSMB6, PSMB7, PSMB8, PSMB9, PSMC1, PSMC2, PSMC3, PSMC4, PSMC5, PSMC6, PSMD1, PSMD10, PSMD11, PSMD12, PSMD13, PSMD14, PSMD2, PSMD3, PSMD4, PSMD5, PSMD6, PSMD7, PSMD8, PSMD9, PSME1, PSME2, PSMF1, PSPC1, PSTPIP2, PTBP1, PTBP3, PTGES2, PTGES3, PTGS1, PTK2, PTK2B, PTMA, PTP4A2, PTPA, PTPN1, PTPN11, PTPN12, PTPN18, PTPN23, PTPN6, PTPRA, PTPRC, PTPRJ, PTRHD1, PTTG1IP, PUDP, PUF60, PURA, PURB, PVALB, PYCARD, PYGB, PYGL, QDPR, QNG1, RAB10, RAB11B, RAB11FIP3, RAB14, RAB18, RAB1A, RAB1B, RAB21, RAB27A, RAB27B, RAB2A, RAB31, RAB32, RAB35, RAB37, RAB3D, RAB3GAP1, RAB3GAP2, RAB4A, RAB4B, RAB5A, RAB5B, RAB5C, RAB6B, RAB7A, RAB8A, RAB8B, RABGAP1, RABL6, RAC1, RAC2, RACK1, RAD21, RAD23A, RAD23B, RAD50, RADIL, RAE1, RALA, RALB, RALY, RAN, RANBP1, RANBP2, RANGAP1, RAP1B, RAP1GAP2, RAP1GDS1, RAP2B, RARRES2, RARS1, RASA1, RASA3, RASAL3, RASGRP2, RASSF2, RBBP4, RBM12, RBM14, RBM25, RBM39, RBM8A, RBMX, RCC2, RCN2, RCSD1, RDH11, RDH13, RECQL, REEP5, RELCH, RENBP, RER1, RETREG3, REXO2, RFLNB, RGCC, RGS10, RGS18, RGS19, RGS6, RHEB, RHOA, RHOC, RHOF, RHOG, RHOT2, RIC8A, RIGI, RIPK1, RIPOR2, RIT1, RMDN1, RNASEL, RNASET2, RNF213, RNH1, RNPEP, RO60, ROCK1, ROCK2, RP2, RPA1, RPA3, RPIA, RPL10, RPL10A, RPL11, RPL12, RPL13, RPL13A, RPL14, RPL15, RPL17, RPL18, RPL18A, RPL19, RPL21, RPL22, RPL23, RPL23A, RPL24, RPL27, RPL27A, RPL28, RPL3, RPL30, RPL31, RPL32, RPL34, RPL35A, RPL37, RPL4, RPL5, RPL6, RPL7, RPL7A, RPL8, RPL9, RPLP0, RPLP1, RPLP2, RPN1, RPN2, RPRD1B, RPS10, RPS11, RPS12, RPS13, RPS14, RPS15A, RPS16, RPS17, RPS18, RPS19, RPS2, RPS20, RPS21, RPS23, RPS24, RPS25, RPS26, RPS27A, RPS27L, RPS28, RPS3, RPS3A, RPS4X, RPS5, RPS6, RPS6KA1, RPS6KA3, RPS7, RPS8, RPS9, RPSA, RRAS, RRBP1, RSU1, RTCA, RTCB, RTN1, RTN2, RTN3, RTN4, RTRAF, RUFY1, RUVBL1, RUVBL2, S100A10, S100A11, S100A12, S100A4, S100A6, S100A8, S100A9, SACM1L, SAE1, SAFB, SAMHD1, SAMM50, SAP18, SAR1A, SARNP, SART3, SASH3, SBDS, SCCPDH, SCFD1, SCP2, SCPEP1, SCRN1, SCYL2, SDCBP, SDHA, SDHB, SDR39U1, SEC11A, SEC13, SEC22B, SEC23A, SEC23B, SEC23IP, SEC24A, SEC24B, SEC24C, SEC31A, SELENOH, SELP, SEMA4D, SEPHS1, SERBP1, SERPINA1, SERPINA3, SERPINB1, SERPINB10, SERPINB6, SERPINB8, SERPINB9, SERPINE1, SERPINE2, SERPINH1, SET, SETD3, SF1, SF3A1, SF3A2, SF3A3, SF3B1, SF3B2, SF3B3, SF3B4, SF3B6, SFPQ, SFXN1, SFXN3, SGSH, SGTA, SH3BGRL, SH3BGRL2, SH3BGRL3, SH3BP1, SH3GL1, SH3GLB1, SH3GLB2, SH3KBP1, SHMT2, SIAE, SIRPB1, SKAP1, SKAP2, SKIC8, SKP1, SLC25A1, SLC25A11, SLC25A12, SLC25A13, SLC25A15, SLC25A20, SLC25A24, SLC25A3, SLC25A5, SLC25A6, SLC2A3, SLC35A4, SLC3A2, SLC4A1, SLC9A1, SLC9A9, SLFN14, SLFN5, SLK, SLMAP, SMAD2, SMAP1, SMAP2, SMARCA2, SMARCA5, SMARCC2, SMARCD2, SMC1A, SMC3, SMCHD1, SMS, SNAP23, SNAP29, SNCA, SND1, SNRNP200, SNRNP70, SNRPA1, SNRPB, SNRPB2, SNRPD2, SNRPD3, SNRPG, SNTB1, SNU13, SNX1, SNX12, SNX17, SNX2, SNX3, SNX5, SNX6, SNX9, SOD1, SOD2, SORT1, SP100, SPAG9, SPARC, SPCS2, SPCS3, SPECC1, SPTAN1, SPTB, SPTBN1, SPTLC1, SQOR, SQSTM1, SRC, SRGN, SRI, SRM, SRP14, SRP54, SRP68, SRP9, SRPRB, SRRM1, SRRM2, SRRT, SRSF1, SRSF10, SRSF2, SRSF3, SRSF6, SRSF7, SRSF9, SSB, SSBP1, SSR1, SSR3, SSR4, SSRP1, ST13, STAG2, STAM, STAT1, STAT2, STAT3, STAT5A, STAT5B, STAT6, STIM1, STING1, STIP1, STK10, STK24, STK26, STK38, STK39, STK4, STMN1, STOM, STOML2, STON2, STRAP, STRN, STRN4, STT3A, STT3B, STX11, STX12, STX4, STX7, STXBP1, STXBP2, STXBP3, STXBP5, SUB1, SUCLA2, SUCLG1, SUCLG2, SUGT1, SULT1A1, SULT1A4, SUMF2, SUMO2, SUMO3, SUN2, SUPT16H, SURF4, SUSD1, SYK, SYNE2, SYNRG, SYTL4, TACC1, TAF15, TAGLN2, TALDO1, TAOK1, TAOK3, TAP1, TAP2, TAPBP, TARDBP, TARS1, TBC1D10C, TBC1D13, TBC1D15, TBC1D23, TBC1D9B, TBCA, TBCB, TBCD, TBCE, TBXAS1, TC2N, TCEA1, TCERG1, TCP1, TECR, TERF2IP, TES, TEX15, TEX264, TF, TFAM, TFG, TGFB1, TGFB1I1, THBS1, THEMIS2, THRAP3, THUMPD1, TIA1, TIAL1, TIMM10, TIMM13, TIMM44, TIMM50, TIMM9, TIMP1, TIMP3, TIPE2, TIPRL, TJP2, TKFC, TKT, TLN1, TLN2, TM9SF2, TM9SF3, TM9SF4, TMED10, TMED2, TMED5, TMED7, TMED9, TMEM109, TMEM205, TMEM40, TMEM43, TMEM63A, TMOD3, TMPO, TMSB4X, TMT1A, TMX1, TMX3, TMX4, TNFAIP8, TNIK, TNPO1, TNPO3, TOLLIP, TOM1, TOM1L2, TOMM22, TOMM34, TOMM40, TOMM70, TOP1, TOP2B, TOR1A, TOR1AIP1, TOR1B, TOR4A, TPD52, TPD52L2, TPI1, TPM4, TPMT, TPP1, TPP2, TPR, TPT1, TRA2B, TRADD, TRAF3IP3, TRAFD1, TRAPPC3, TREML1, TRIM21, TRIM25, TRIM28, TRIM56, TRIM58, TRIP10, TRMT112, TRNT1, TSC22D3, TSC22D4, TSG101, TSLIG3B, TSN, TSNAX, TSPAN14, TSPAN9, TSPO, TST, TTC1, TTR, TUBA1C, TUBA4A, TUBA8, TUBB, TUBB1, TUBB4B, TUBB8, TUFM, TWF2, TXN, TXNDC12, TXNDC17, TXNDC5, TXNL1, TXNRD1, TYMP, U2AF1, U2AF2, UACA, UBA1, UBA2, UBA3, UBA5, UBA6, UBA7, UBAC1, UBASH3B, UBE2D3, UBE2F, UBE2I, UBE2J1, UBE2K, UBE2L3, UBE2M, UBE2N, UBE2O, UBE2V1, UBE3C, UBL4A, UBLCP1, UBR4, UBTF, UBXN6, UCHL3, UCHL5, UFC1, UFL1, UFM1, UGGT1, UGP2, UMPS, UNC13D, UNC45A, UPF1, UQCRB, UQCRC1, UQCRC2, UQCRFS1, UQCRH, UQCRQ, UROD, USO1, USP14, USP15, USP24, USP39, USP4, USP47, USP5, USP7, USP9X, UTP6, UTRN, VAMP7, VAMP8, VAPA, VAPB, VARS1, VASP, VAT1, VAV1, VAV3, VBP1, VCAN, VCL, VCP, VDAC1, VDAC2, VDAC3, VEGFC, VIM, VPS13A, VPS13C, VPS16, VPS18, VPS25, VPS26B, VPS29, VPS33A, VPS33B, VPS35, VPS36, VPS37B, VPS39, VPS41, VPS45, VPS4A, VPS4B, VPS51, VPS52, VRK1, VSIR, VTA1, VTN, VWA5A, VWF, WARS1, WAS, WASF2, WASHC2C, WASHC4, WBP2, WDFY1, WDR1, WDR11, WDR37, WDR44, WDR82, WDR91, WIPF1, WNK1, XPNPEP1, XPO1, XPO7, XPOT, XRCC5, XRCC6, XRN2, YARS1, YBX1, YES1, YWHAB, YWHAE, YWHAG, YWHAH, YWHAQ, YWHAZ, YY1, ZAP70, ZC3HAV1, ZFYVE19, ZMPSTE24, ZRANB2, ZYX, ZZEF1
